Paper: PMC10646513
Gene lists read by software from the paper's tables and supplementary files (Rummagene). Names were converted to human gene symbols, whatever the organism studied; row order is not kept.

Column: Table_2.xlsx-突变列表-Hugo_Symbol; Table_2.xlsx-突变列表-SYMBOL
Caption: 929 nonsynonymous alterations (mostly missense mutations) were identified in 18 (94.74%) ONB cases ( **Table S2**)  Click here for additional data file
Genes (851): DGCR6 TINAGL1 KCNJ10 ANAPC7 DAPK2 NFKBIZ PDCD6IP LAMA2 RETREG2 DNAJB5 AXDND1 TRERF1 GPR35 SGIP1 EPB41L5 F13B EGFR OR5AU1 ZBTB7B MRGPRX3 ESPN PDE2A UQCC6 ACADM MTSS2 BTBD2 TIMM10B MTMR6 ACSBG1 ZNF792 TPTE2 ZCCHC3 APLNR COA3 INAVA SVEP1 DNAH5 SPATA31F1 MYT1 MICAL2 ZKSCAN3 TG MYO9A TCHP KIFC1 AGO4 PIGG MYBPC2 LRRC8C TNN ADAMTS18 ZSCAN5B GRIA4 LARP6 MSH5 RHBDF2 KRTAP4-6 DNAJB2 PLA2G4B MYO15A GDF10 ADGRG4 ALKAL1 KCNK1 CDH12 PRMT9 DAB2 BSN PRPF39 VPS53 KPNA3 POLQ USP24 CFAP44 ACTL9 NOSTRIN HOMER1 TUT4 PCDH9 KDSR MUC6 ZIC5 MYBPC3 ZBTB11 KLHL4 MYO1D PODXL NDUFS4 DENND5A SLC2A6 ZNF462 SCD5 NMI ANKRD36 RIMS1 TNIK CSMD1 ZNF433 EP300 SCN10A INSYN1 IAH1 PFAS WNT1 ACHE QNG1 C2CD3 FLOT2 PTPRQ ADAM19 SLC75A1 BRCA2 KCNT1 TRAPPC4 CPSF6 MAN2B2 ASB16 BRAF SLC4A7 FAM163B TAL1 TBXA2R CDKN2C ZHX3 TLNRD1 ACOD1 FAM171B ZAR1 AHNAK2 WNK1 HTRA3 NRG2 RANBP9 RXFP4 HNRNPA2B1 SLC6A17 HADHB POLR1A AXIN1 SMIM5 SMPD3 ATP13A1 ALKBH5 AKNA PAIP1 CHI3L2 SNX25 TMEM221 IL15RA TRIM37 SAGE1 SPATC1L RPS13 SBNO1 XRCC1 IGSF10 PIGV DUSP11 THEMIS2 ATG9A TNNI2 POLE PARP15 ANP32D RYR2 HAAO IRS2 UVRAG RNF214 TWF1 MYO1H SRRM2 CFAP57 TLR7 APC2 MMAB KIAA0825 ENGASE SCGB2B2 CDCA8 MEFV HECTD3 KAT2A RNASEH1 MED13 PTCHD4 NEMF LRRK2 TMPPE DAZL SRSF9 TTC7B SLC8A2 FLCN OGG1 CAMKMT KLHL30 AGAP2 WSCD2 PCLO PRR19 KANK1 PLPPR3 CTNND2 MAPT ZNF275 CEP170B HIF1A ZMYM6 F2 BLTP3B GFM1 DOCK11 TMEM79 CLTC CEP295 OR51B2 CAD KMT2A CDC16 PIK3CA DTX3L RBPJ ZNF157 HGFAC ABCA1 KCNJ16 TOR1AIP2 HDAC6 TRAF3 ACR SOD1 INTS7 NCKAP5L MYOCD OSBPL2 CCAR1 HSD17B4 OTOP3 SERPINA7 SUMO3 SIAH2 DDX5 PARP14 RLF MCF2L2 USP45 BCORL1 MGAT4C SLC1A7 DCAF6 UNC80 ATN1 SEMA3C EYA4 HNF1A HSPG2 HERPUD1 SWT1 TRIM11 PLXNA3 AMER1 PCDHB7 AP3D1 RDH13 OR4M2 AFG2A EN2 LYZ PIWIL4 ITGB1 SLC8A3 NMUR1 TBX15 UGT2A3 SLC22A31 SPTBN5 HS3ST1 ERAP1 C8G ENPEP SLC8B1 PPRC1 ISOC2 YLPM1 ENPP6 SH2B3 NOC2L PLEKHA5 IGF2R C1orf94 TFAP4 GPX6 DCHS2 PTPN13 CPAP EDF1 AARS2 IVNS1ABP MICAL1 SHC3 CHST1 GPR50 ERBB4 NRP1 ZIC1 TFCP2 RAB9A OTOG EFEMP1 ME2 JAG2 PREX2 IL1B CEP43 EYS PACSIN2 FCRL5 IFRD2 ZCCHC4 NIPBL SYT15 CFAP46 PGAP3 SPTBN2 PHKA1 CHKA GRK7 COQ2 DNAH8 TMEM210 TBCD LRFN4 NLRC5 HADHA CDCA7 CDK10 PATL2 TP53 MAGEF1 ABCC2 CTNNB1 CCDC80 FKRP AHNAK MRPL23 TRAPPC8 OBSCN STARD6 LRSAM1 TET1 ZNF233 MICA MSANTD3 ITGAX FTMT STAG3 BRWD3 ARHGAP44 MXRA5 GJA3 ZC3H3 ELMO1 ITGBL1 SYT3 PTK2 RAD54L TRIM48 POU3F1 ONECUT1 ZFX BACH2 CCND1 MBD3L1 SRBD1 FNDC1 GPCPD1 KCNA6 ITGB5 PLXNA4 MLIP KLHL27 COX5A PPEF2 LRRK1 BTAF1 SUSD2 ULBP1 LRRC47 MMP8 LHFPL1 SCG3 SYN1 NSUN5 MAPKAPK3 PDLIM1 DGKQ TNRC18 SCAF1 ASB12 SWI5 FEM1C SPHKAP EML6 PAK4 HMGCR THNSL1 SLC22A23 KMT2B GOLGA8M DCAF13 ARHGAP32 HAS2 INPP5E ST3GAL5 GTF2IRD1 EIF2AK4 ERG WNT4 IGF2BP1 DIDO1 ASTN2 TRIP6 SIPA1L3 RET SYNJ1 SMC1A FZD8 SEC16A OSBPL5 LRP6 VPS13D DCP1B ZNF185 DZIP1 PCDHGA3 ZDHHC21 NOTCH2 SLC13A3 PRPF8 TFDP1 SLC27A2 ZNF749 REPS1 VWA1 IL17RE TNPO3 F11R CACNG8 FANCA NPAP1 MPRIP INTS1 ZDHHC15 GAREM2 IDI1 SFPQ DLG5 CD8A FBN3 STK36 CDC27 SLC12A1 ADGRB2 ITIH6 ARHGAP22 FLG MAX APOLD1 ZNF517 SMYD4 DNAH1 PRPF38B OR2M3 COL4A6 STYK1 BPGM VCAN PCDHA12 USP40 LUC7L DDX54 TAF5 SREBF2 COL12A1 PNPLA4 HR ARHGAP20 MACF1 MTOR GSPT1 PTX4 CDC37 MPDZ SMPDL3B REEP3 KCNG2 GABRA1 MUC16 SOX1 SLITRK2 GARNL3 RBM22 KIF11 IGFN1 COP1 CACNA1D IGSF21 NKX2-4 MAU2 SNAPIN KAZN CFHR5 FBXO42 GK5 ARHGAP9 REL ATP1A3 RAD54B CARMIL2 KMT2C THEMIS GAREM1 ZNF710 REXO1 TBX2 SMARCA2 TSNAX DEFB121 UGT2A1 OR10G3 OSBPL3 PRDM16 SLC7A2 NTAN1 OR2G2 ASCC3 ABCD4 MYRFL NEDD4L TBCK MEX3D UBR5 CXCL10 PTX3 ERCC6 SLC34A3 GYS2 TRMT1L HAPLN4 NSD2 PTPRT ZNF770 ADRA2C TMPRSS11F PLB1 SART3 RPL7L1 ZNF17 ZNF341 FCGR2B ZNF106 SPRED1 NRAS FOXN4 SLC7A5 NAPSA RASAL1 OTUD7A C16orf96 ASIC2 TTC39B ALS2 RXYLT1 CBLN4 PPFIA1 STARD10 RASSF4 BHLHE41 ABCA13 FANCD2 RSPO4 NBN SPATA32 ANK3 STARD9 ATXN7L2 SPANXN1 SHPRH KIF5C EMILIN2 HBA1 TRIM14 PIM3 CHD9 KLHDC10 NUSAP1 USHBP1 KRT71 SLC12A8 TRIM39-RPP21 TMEM53 XPNPEP3 KCNH2 U2AF1 IFIT2 ADGRF1 DRAXIN CAPN11 MCM2 TEKT5 CCDC27 OPN4 PLEC SH3BP2 ZNF891 ZXDA ASB7 SGSM2 SCUBE3 DOCK10 ZNF98 DCHS1 OR52E8 AMH AQR CPNE5 KARS1 SLC4A1 OR2T3 OR51E1 ADAMTSL2 LAMB3 BMP2K WDFY4 TICRR REV1 MYORG EEF1A1 ORC4 MIGA2 FBXW4 PARVB DRG1 ZNF865 ART1 EPPK1 CELSR1 WRN PCDHGB6 C2orf80 GBA2 IGFBP3 CYP2C8 MYO5A IFT122 ARHGEF40 MGAT3 TRPM5 JARID2 USP6 MED1 FLNA FTHL17 SYMPK MEGF6 GSTCD NCOA7 PLXND1 ASB5 MSH6 GAS1 APOB RBMXL2 SMARCA4 NLRP6 USP42 KCNMA1 TRNAU1AP GLI2 ELP2 PDZRN3 ZNF510 MMP3 RAPGEF6 BLTP1 ARID4B NHS CNTN5 PRKDC HELZ2 FREM1 NOC3L GOT2 LINGO1 ABTB2 MED13L RPS6KA5 FBLIM1 CXorf38 PDIA5 KRT35 B4GALNT2 RADIL SPAG17 NSD1 MYCBPAP PIK3AP1 ARHGEF28 PCDH17 E2F8 TEX2 FAM47C NARF DNHD1 TMEM150B DDR1 EPHB6 PATJ PBLD ZNF414 ZNF586 SLAMF1 ELF3 SDHA ARHGAP11A ZNF28 HDAC4 AKT1 SH3BP5 MYH7 EBF1 NOS1AP CXorf66 NKAIN4 PCSK4 PDE4DIP HFM1 IPO4 SLC29A2 IQGAP2 UPF1 OR4M1 RBBP6 CDKN1C CCNB3 FAM135B FAT4 PAQR6 TENM1 ZFP36L1 STUB1 CADM4 XPO5 PHACTR3 ATP2B2 MCIDAS PRAMEF12 SNX7 RPL13 ZNRF3 ADAMTS13 PTPRB APC SPACA7 RSRC2 VCAM1 IP6K3 SEC23A ACSM5 SPAG16 FFAR2 MTUS2 SYNE2 SULF2 FKBP4 LRIG2 MYO1G CFAP58 DENND3 HS6ST2 ATXN3L DMD PHF8 MBNL3 RNF111 CBL RNF213 CACNA1I FIGN AMPD2 CLEC4G TTN IGSF1 RELN OR10H1 PLAA RAB32 ZAN PTDSS2 UNC13C DSC1 NBEA RS1 SLC44A2 ANO6 LRP1 RPF2 NCLN PDGFRB ENTPD3 TSC1 ADAMTS7 SOBP PIGA OR52A5 RREB1 TPSG1 HLA-F REC8 TPRN ZSWIM5 STAT3 CSF3R SLC43A1 NLRP3 CDC42 LTBP1 U2AF1L4 NIN CCDC93 KIF22 AFF4 GPD1 SGCD STRIP1 OGDHL NT5E OR52I2 KIRREL1 ABCG4 SSH1 SIGLEC1 TMEM9 COL7A1 ZNF587 CDH10 PRELID1 AHR RAB44 TREM2

Column: Table_2.xlsx-突变列表-Gene
Caption: 929 nonsynonymous alterations (mostly missense mutations) were identified in 18 (94.74%) ONB cases ( **Table S2**)  Click here for additional data file
Genes (850): OR2T3 TFAP4 DOCK10 BLTP3B ABCA13 GAS1 AXIN1 LUC7L MGAT3 AARS2 SLCO1B3-SLCO1B7 AKT1 KIAA0825 MYO1D TMEM53 GYS2 PTPRT ZMYM6 MTUS2 TET1 CDCA8 INSYN1 AGO4 FTHL17 CDC42 GFM1 CCDC80 RAB44 ZNF587 CDK10 ZBTB7B OR5AU1 VPS53 SERPINA7 F11R OGDHL SLC8A2 CFAP44 SPTBN5 COL7A1 ELF3 BRWD3 MRGPRX3 SLC12A1 SRRM2 EIF2AK4 TOR1AIP2 SLC7A5 HELZ2 MYBPC2 EPHB6 ADAMTS7 FAM47C ATG9A HAAO TRIP6 NDUFS4 DRG1 UBR5 CLTC ABCG4 DEFB121 DCHS2 ATP2B2 FLCN DRAXIN SBNO1 TEX2 CRYBG1 MGAT4C FLOT2 KLHL27 EBF1 TMPRSS11F ZNF28 ZNF749 TRAPPC4 MBD3L1 SWI5 CHST1 ZNF341 THEMIS OTOP3 PTDSS2 PRPF8 ZFX LRRC47 FBXW4 PCDHGB6 REV1 IGF2BP1 TBX2 KIF11 ACADM PLEKHA5 UGT2A3 RDH13 ERCC6 CYP2C8 CPAP STYK1 MYH7 NAPSA MYO5A ASIC2 SMARCA4 SNX25 DENND5A ARID4B SLC34A3 CHD9 IFT122 HAS2 CDC37 ARHGAP20 YLPM1 EP300 PRPF39 PTX3 WNT4 ULBP1 E2F8 SPRED1 NARF SPTBN2 CDH10 CLEC4G ARHGAP9 MLIP PREX2 ANK3 SRBD1 LRP1 POLE SYN1 RPL7L1 ANO6 DGCR6 PRDM16 PGAP3 MYORG HBA1 ZNF185 KAT2A DENND3 DAB2 FCRL5 DLG5 TRAPPC8 ACR GOLGA8M VPS13D COX5A SMARCA2 RAD54L FBXO42 USHBP1 NCOA7 NT5E NRG2 ZNF770 NOS1AP HIF1A DAZL POU3F1 GJA3 TMEM9 AMH CXorf66 GBA2 MPRIP HGFAC BSN KIF22 DNAJB2 MICAL2 C16orf96 AHR AQR AXDND1 CAD PRPF38B BRCA2 ENPEP FBLIM1 PLPPR3 PATJ ACTL9 DMD SYT3 EMILIN2 MSANTD3 OTOG NBN DCAF6 KMT2B TBCK SLC7A2 SLC43A1 MGAM2 TNRC18 PAQR6 PIWIL4 SMPDL3B ACSBG1 REPS1 FAT4 GLI2 WRN SMPD3 FAM163B BLTP1 AGAP2 CXorf38 C8G PDE2A PHF8 KCNA6 DZIP1 ASB5 MRPL23 SOBP TTC7B SYMPK KIFC1 SCAF1 KCNK1 SCD5 CDC27 STAG3 MCIDAS XPO5 PLXNA3 KCNG2 STARD10 INTS7 TBCD TNNI2 CSMD1 NMI HS6ST2 CBLN4 HADHB SPAG16 RHBDF2 MEGF6 GAREM2 GTF2IRD1 ELP2 EN2 SOX1 MTMR6 ATN1 SLITRK2 FLG APLNR GARNL3 MYO9A ENTPD3 GOT2 SPATC1L CACNG8 AHNAK2 BTBD2 TTC39B RPL13 PDGFRB IL15RA INAVA LRFN4 KLHL30 ARHGAP32 ZFP36L1 AKNA TREM2 EML6 PODXL KLHDC10 ZNF517 DCAF13 MEX3D NMUR1 CCDC93 RLF SDHA ART1 FBN3 USP45 IGSF1 STAT3 LYZ PACSIN2 ENPP6 SHC3 ATXN3L GPD1 OR10H1 FKBP4 CELSR1 ZCCHC4 MYT1 MEFV RASAL1 NRAS REC8 SLC8B1 STRIP1 CFAP46 OR52E8 PATL2 CPNE5 FZD8 MBNL3 EYA4 SLC22A23 SLC2A6 HDAC4 JARID2 HS3ST1 ADGRB2 TUT4 PPRC1 ZAN CFHR5 TRIM14 ANKRD36 C2CD3 PTCHD4 TLNRD1 GAREM1 IAH1 ESPN PRR19 ITGAX DIDO1 CTNND2 SLC75A1 SLC27A2 APC PARP14 RXYLT1 RPS13 PLAA TFCP2 TRIM37 DSC1 CD8A MAPT QNG1 CAPN11 DGKQ TG IGSF21 GRK7 ADRA2C SPATA32 PIK3CA INTS1 ARHGAP11A UVRAG TAL1 ARHGAP22 FANCA HERPUD1 BTAF1 SREBF2 BCORL1 HECTD3 DNHD1 ZIC5 SOD1 AMPD2 FCGR2B SLAMF1 NSD2 KRTAP4-6 RETREG2 PLXNA4 COQ2 ARHGAP44 VCAN BPGM PCDH9 MAU2 AP3D1 GPX6 TPRN THNSL1 BACH2 ERAP1 ANAPC7 SLC22A31 TENM1 CCDC27 SWT1 CFAP58 MYBPC3 KCNMA1 TTN KMT2A FREM1 LRIG2 ASB16 HR SNAPIN SMYD4 OPN4 ZNF157 LARP6 PDIA5 ZNF865 PIGG IFRD2 OR4M1 ZDHHC15 TICRR RBMXL2 MICA GABRA1 PBLD PDLIM1 MAPKAPK3 TRPM5 RAD54B BRAF PIK3AP1 ZNF17 SIPA1L3 MCF2L2 ITGB5 ENGASE CHI3L2 SCG3 ADGRF1 UNC80 HSD17B4 RANBP9 ZDHHC21 TCHP AFG2A DCHS1 ADAMTSL2 LINGO1 OBSCN IP6K3 CBL TSNAX RSRC2 SGIP1 ADGRG4 FAM171B DNAH5 VCAM1 ZXDA MTSS2 KARS1 PDZRN3 PCDHB7 PCSK4 NCKAP5L CACNA1D NOTCH2 NLRP3 RNASEH1 UGT2A1 PPFIA1 TRMT1L MXRA5 KIF5C UNC13C RBPJ TRAF3 ALS2 PIGA ASTN2 USP6 OR51E1 U2AF1L4 STARD9 CFAP57 ZNF462 BHLHE41 KRT71 RNF111 MCM2 EDF1 ONECUT1 IGFBP3 OSBPL2 XPNPEP3 ZKSCAN3 WDFY4 DNAJB5 LAMA2 CCNB3 ATP1A3 SEMA3C SRSF9 SEC16A PLB1 SLC6A17 NKAIN4 MTOR ME2 SMIM5 KIRREL1 CHKA UPF1 REXO1 TIMM10B ANP32D EGFR DNAH8 DDX5 MED13 ERBB4 ZNF792 ZHX3 LRRK2 PIM3 ZNF586 NCLN ZAR1 DUSP11 ABCD4 ZNF275 TP53 MICAL1 SART3 SH2B3 LAMB3 PRELID1 LRRC8C LRSAM1 MAX MAGEF1 SHPRH BMP2K ASCC3 SPATA31F1 TBXA2R LTBP1 ZNF433 PARP15 RNF213 TMEM150B SEC23A ZNRF3 IFIT2 ATP13A1 GSTCD PHACTR3 SSH1 EPB41L5 ITGB1 ABCC2 PCLO MYO15A TRIM11 GSPT1 SUSD2 EEF1A1 CADM4 TPSG1 HFM1 EYS SLC1A7 TSC1 HMGCR MED13L ASB7 CXCL10 PCDHGA3 RIMS1 PRMT9 NUSAP1 LRP6 NEDD4L SNX7 B4GALNT2 ZNF710 FEM1C SFPQ TEKT5 RREB1 KCNT1 PFAS TNIK OR2G2 ZSWIM5 COL4A6 DOCK11 FANCD2 PDE4DIP PRAMEF12 OSBPL3 ALKAL1 REL COP1 SPACA7 SUMO3 SYNE2 FNDC1 LRRK1 CDH12 RBBP6 OR10G3 CTNNB1 CDKN1C KAZN GK5 RS1 TWF1 NOC3L UQCC6 ZNF233 C2orf80 ASB12 PTPN13 FAM135B SVEP1 XRCC1 USP40 SULF2 PCDH17 SCUBE3 NTAN1 RELN MYO1H NRP1 MSH5 KCNH2 RPS6KA5 PIGV NSUN5 APC2 DNAH1 FTMT ZNF98 FKRP SH3BP2 SH3BP5 ERG FFAR2 CAMKMT RBM22 SIAH2 RSPO4 ADAMTS18 ZSCAN5B ACHE MMP3 IPO4 LHFPL1 HNRNPA2B1 DTX3L PAIP1 HSPG2 PLA2G4B MMP8 NOSTRIN TRERF1 PTX4 PPEF2 ZBTB11 RPF2 U2AF1 HNF1A KCNJ16 TAF5 CCND1 CARMIL2 RADIL GPCPD1 ZIC1 RAPGEF6 SCN10A ELMO1 SLC4A7 AMER1 SLC13A3 OR2M3 IRS2 MPDZ ADAM19 SGSM2 TMEM79 THEMIS2 IDI1 PLXND1 HTRA3 F13B IVNS1ABP PHKA1 IGFN1 INPP5E SLC8A3 PTPRQ JAG2 CSF3R MED1 CEP295 SLC12A8 IL1B SCGB2B2 MYO1G ALKBH5 KANK1 ORC4 HLA-F CPSF6 TRNAU1AP F2 RAB32 WSCD2 REEP3 TRIM39-RPP21 MAN2B2 AHNAK IGSF10 TPTE2 MIGA2 ACOD1 NIPBL SAGE1 ITGBL1 ARHGEF28 RNF214 NEMF FLNA SPHKAP KPNA3 ADAMTS13 NHS MSH6 STK36 TMEM221 CACNA1I WNK1 APOLD1 VWA1 FOXN4 KMT2C ACSM5 KCNJ10 NIN WNT1 CDKN2C TINAGL1 HDAC6 RYR2 TBX15 IL17RE ABCA1 SIGLEC1 PAK4 NLRC5 CDCA7 CCAR1 SPAG17 COL12A1 HAPLN4 SYT15 STARD6 FIGN COA3 AFF4 DDX54 DDR1 NFKBIZ ATXN7L2 CNTN5 TNN ST3GAL5 PTK2 OR52A5 MYRFL NSD1 TRIM48 SGCD MYCBPAP CEP170B PTPRB C1orf94 ISOC2 ZNF414 NKX2-4 MACF1 OR52I2 GRIA4 RASSF4 MYOCD OTUD7A RAB9A NOC2L PARVB SYNJ1 ZNF891 NPAP1 APOB NLRP6 TLR7 ZNF106 STUB1 IGF2R USP42 NBEA PDCD6IP IQGAP2 DAPK2 PRKDC TMPPE ZC3H3 SLC4A1 CEP43 PNPLA4 MUC6 HADHA POLQ GPR50 DCP1B GPR35 SMC1A PLEC POLR1A OR4M2B OSBPL5 KLHL4 ITIH6 KRT35 KDSR MUC16 ZNF510 SPANXN1 TMEM210 RET ABTB2 MMAB OGG1 EFEMP1 SLC29A2 CDC16 TFDP1 ARHGEF40 PCDHA12 HOMER1 SLC44A2 USP24 RXFP4 TNPO3
